Paper: PMC3198433
Source: Rummagene, which extracts columns of genes from supplementary tables. Genes are given as human symbols even where the study used another organism, and not in the table's order.

Column: pone.0026057.s008.xls-ChIP_primers-FBL
Caption: **Table S4**  PCR primer sequences used in the study. (XLS)  Click here for additional data file
Genes (12): ANAPC1, DKC1, GNL3, NOL6, NPM1, PROK2, SERBP1, SFRP2, SMARCC1, SOX2, TEAD4, TSR1

Column: pone.0026057.s008.xls-Gene_expression_primers-NANOG
Caption: **Table S4**  PCR primer sequences used in the study. (XLS)  Click here for additional data file
Genes (6): CGA, GATA2, KRT7, LIN28A, MYC, POU5F1

Column: pone.0026057.s007.xls-Human_Bcell_Positive_MycTarget-Gene
Caption: **Table S3**  Myc target gene lists. (XLS)  Click here for additional data file
Genes (434): AAAS, ABCA3, ABCE1, ABHD14A, ACO2, ACOT7, ACTR3B, ADAT2, ADGRE2, ADSL, AEN, AHSA1, AK2, AKT1S1, ALG1, ALG3, ALG5, ALG8, ANAPC1, ANKRD17, ANKRD40, ANP32B, ANP32E, AP1AR, APEX1, ARIH2, ARMC6, ATAD3B, ATP5MC1, ATP5MK, ATP5PF, AURKA, B4GALT2, BBS1, BCAT1, BCS1L, BLM, BLMH, BRIX1, BYSL, CAND1, CBX3, CBX5, CCDC47, CCNB1IP1, CCT3, CDC123, CDK4, CENPF, CENPV, CEP85, CHCHD2, CHUK, CISD1, CKS1B, CLN6, CNOT10, COA4, COMT, COPRS, COQ4, CORO1C, COX7B, CSNK2A1, CSTF1, CSTF3, CTDSPL, CTPS1, CUL1, CYB5D1, CYP27B1, DBN1, DCAF13, DCAF17, DCAF4, DCLRE1B, DCTPP1, DDB1, DDX18, DDX21, DDX28, DDX49, DDX54, DEK, DHRS13, DHX15, DHX34, DHX9, DKC1, DLL3, DNAJA3, DNAJC12, DPAGT1, DPH2, DPH5, DTL, DUS3L, EEF1B2, EEF1G, EFTUD2, EGLN3, EIF2A, EIF2B3, EIF2B4, EIF2S1, EIF4A1, EIF5A, EIF5B, ELOC, ELOVL6, EMC2, EME1, ENO1, ENOSF1, ENTR1, ENTREP3, ERCC8, ERLIN1, ERO1A, ESD, EXOSC2, EXOSC3, EXOSC5, EXOSC8, FAM216A, FAR1, FARSB, FBL, FHL3, FKBP11, FKBP5, FLAD1, FTL, FTSJ1, FTSJ3, G3BP1, G6PC3, GALNT2, GAPDH, GAR1, GART, GEMIN5, GEMIN6, GLDC, GNL1, GNL3, GPATCH4, GPHN, GPN3, GRPEL1, GSPT1, GTF2H4, H2AC12, H2AC13, H2AX, H3C10, HEATR1, HNRNPA1, HNRNPA3, HNRNPD, HNRNPDL, HNRNPF, HPS4, HSP90AB1, HYPK, ICAM5, IFT81, IGF2BP3, IKZF5, ILF2, ILF3, IMP3, INTS13, ISG20L2, ITPRIPL1, JADE1, LARS1, LDHB, LEF1, LSM12, LYRM7, MAD2L1, MBD3, MCM2, MDH1, MDH2, ME2, METAP1D, METTL1, METTL13, METTL16, METTL8, MMAB, MMS19, MRPL1, MRPL22, MRPL24, MRPL27, MRPL36, MRPL43, MRPL50, MRPS18B, MRPS27, MRRF, MTAP, MTDH, MTFR1, MTHFD1, MTPAP, MXI1, MYG1, MYO19, NAA16, NAA25, NAA38, NAP1L1, NCAPH, NCBP1, NDC1, NDUFA11, NDUFAF2, NDUFS1, NDUFS6, NFXL1, NFYB, NME1, NME1-NME2, NMRAL1, NOL11, NOL12, NOL6, NOL8, NOLC1, NOP16, NOP58, NPM1, NR1D1, NUCLEOLIN, NUDT5, NUP155, NUP35, NXN, NXT1, OSBPL1A, OTUD4, OTUD6B, PACRGL, PAFAH1B3, PAICS, PALB2, PAWR, PCID2, PELP1, PEMT, PER1, PER2, PES1, PEX3, PFAS, PFKM, PHF19, PHF5A, PIGW, PINX1, PMPCA, PNO1, PNPO, PNPT1, POLD2, POLE2, POLE3, POLR1A, POLR1B, POLR1C, POLR1E, POLR3A, POLR3D, POLR3K, PPA1, PPAT, PPRC1, PRDX1, PRMT5, PRPF4, PRR3, PSMA1, PSMB3, PTCD2, PTCD3, PTGES3, PTRH2, PUM3, PUS7L, PWP1, QTRT2, R3HDM1, RABEPK, RAD1, RAD23B, RAD51, RAD54L, RALGDS, RANBP2, RBMX, RCC1, RDH10, RGS16, RIOK2, RIOX2, RLIG1, RMI1, RNASEH1, RNF5, RPL14, RPL17, RPL3, RPL4, RPL7L1, RPS2, RRP8, RUVBL1, SART3, SCD, SCLY, SDAD1, SDC1, SDHD, SEC61A1, SERBP1, SERPINF1, SET, SETD6, SF3B3, SGTA, SHMT2, SINHCAF, SLC19A2, SLC25A17, SLC25A32, SLC2A8, SLC31A1, SLC38A5, SLC3A2, SLC43A3, SLC7A5, SLIRP, SMARCC1, SMYD5, SNAPC4, SNRPA, SNRPB, SNRPE, SNU13, SRM, SRP72, SRSF1, SRSF2, SSR3, STT3A, SUCLG1, SUPT16H, SUPV3L1, SURF6, TACO1, TAF1D, TBC1D4, TCERG1, TEAD4, TFAP4, TFRC, TGDS, TGFBRAP1, TGS1, THOC5, THRA, TIMM21, TIMM44, TIMM8B, TIMM9, TMEM126B, TMEM161A, TMEM33, TMEM69, TMEM70, TNPO2, TOE1, TOMM34, TOMM70, TRA2B, TRAP1, TRAPPC4, TRNT1, TRPM2, TRUB2, TSEN2, TSLIG3A, TSN, TSR1, TTF2, TWNK, TXNRD1, U2AF2, UBAP2L, UBE2M, UBE2S, UCK2, UHRF1, UQCRC2, URI1, USP7, UTP11, VDAC2, WDR12, WDR3, WDR35, WDR36, WDR74, WDR75, WDR89, WRN, XBP1, XPO5, XPOT, YBX1, YBX3, YWHAG, ZNF142, ZNF485, ZNF598, ZNHIT6, ZNRD2, ZRANB3, ZWILCH, ZZZ3

Column: pone.0026057.s007.xls-Human_Bcell_Negative_Myc_Target-Gene
Caption: **Table S3**  Myc target gene lists. (XLS)  Click here for additional data file
Genes (185): ACTR3, AKT3, ALAD, ALDH16A1, AP4B1, APC, ARHGAP17, ARHGEF1, ASB7, ATG14, ATP6V1D, ATXN7, B3GALT4, BHLHE41, BIRC3, BLCAP, BLK, BMP2K, BTN3A2, C9orf72, CAMK1D, CAPNS1, CARF, CASP8, CCDC191, CCDC97, CCM2, CCNT2, CCS, CD1C, CD55, CD68, CD72, CD79A, CELF2, CERS5, CHD9, CHMP2A, CHMP5, CLIC1, CLIP1, CNN2, COG4, COMMD10, CORO7, CRTC2, CSK, CTC1, DDAH2, DDX59, DGLUCY, DMXL1, DUS2, EBF1, EPS15, ERBIN, FGFR1OP2, FGR, FHIP1B, FLOT2, FMO4, FNDC3A, GABARAPL2, GDAP2, GGNBP2, GOLGA5, GORASP1, GRN, HDAC9, HPS5, IDNK, IFI35, IFIT3, IFIT5, IL12RB1, ILK, IRAK4, IRF2BP2, ITGA4, JAK2, JUNB, KAT6B, KDM3A, KDM4C, KLF6, LDLRAD4, LPXN, LY9, LYPLAL1, LYRM1, MAN2B1, MANBA, MAP3K14, MDM4, METTL25B, MLLT3, MTFR1L, MYCBP2, MYD88, MYL4, MZF1, N4BP2L2, NABP1, NAGA, NCF4, NCOA7, NEK6, NFKBIZ, OSBPL10, PCED1A, PCGF2, PDCD4, PIGS, PLAC8, PLEK, PPFIBP2, PPM1K, PPP2R3C, PRCP, PRKCE, PTK2B, PTPRCAP, RAPGEF1, RCSD1, RFX5, RGS14, RHOH, RNPEPL1, RPS6KA5, RUNX1, S100A11, SGSM2, SH2B3, SH3BP5, SLA, SLC25A42, SLC7A6, SMAP2, SNX25, SOS1, SP110, SP140, SPIB, SPRED1, ST6GAL1, STAT1, STK4, STX5, STYXL1, SUSD1, TAPBP, TBC1D17, TLE1, TLR10, TMBIM1, TMEM37, TMEM87A, TMSB4X, TNFRSF13C, TNFSF9, TNIP1, TRAF1, TRAPPC9, TTC13, TTC17, TXNIP, UBL3, UNC93B1, USP3, USP4, UVRAG, VCL, VPS13C, VPS16, WIPF1, YIPF3, YIPF4, ZDHHC24, ZFP36, ZFYVE1, ZHX2, ZNF217, ZNF280D, ZNF652, ZNF700

Column: pone.0026057.s007.xls-Human_ES_Positive_MycTarget-Gene
Caption: **Table S3**  Myc target gene lists. (XLS)  Click here for additional data file
Genes (260): ABCC4, ABCE1, ADAT2, ALKBH8, ANAPC1, APEX1, APOM, ARHGAP9, BMP2, BYSL, CALN1, CCDC47, CCDC77, CCDC86, CCL26, CCNJ, CCT3, CDC25A, CDCA7L, CEBPZ, CENPV, CGAS, CHST10, CISD1, CNBP, COG8, COL5A3, CPXM1, CR1, CRIPTO, CYCS, CYP27B1, DBN1, DCAF13, DDX20, DDX21, DDX42, DDX43, DHX15, DHX33, DHX9, DKC1, DKKL1, DLGAP5, DPYSL3, DTL, DYDC2, ECE2, EDNRA, EIF3B, EIF5A2, ERH, ESPNL, FAM162A, FAM216A, FASTKD2, FBL, FBXO15, FEN1, FGFBP3, FOXA3, FOXP3, FOXRED2, FUS, FXYD6, G3BP1, GAR1, GART, GEMIN4, GINS1, GLI1, GNL3, GPATCH4, GRWD1, GTF3C4, GUCD1, H2AC13, H2BC12, H4C4, HDHD5, HELLS, HEY2, HMGN3, HNRNPD, HNRNPDL, HSP90AB1, HSPA8, IL23A, ILF3, JADE1, JAM2, JPH1, KLHL3, KPNB1, KPTN, LAPTM4B, LARS1, LIN28A, LIPT1, LRAT, LRFN5, LRRC2, LUC7L3, MAD2L2, MAK16, MAT2A, MCM10, MCM3, MCM6, MCM7, MDN1, METTL1, METTL13, METTL2B, METTL8, MID1IP1, MRPL3, MRPS9, MRTO4, MTERF1, MTFP1, MYBBP1A, NAT10, NDUFAF2, NDUFAF4, NDUFB10, NECTIN1, NIFK, NOB1, NOL11, NOL6, NOL8, NOLC1, NOP16, NOP58, NOS1AP, NPM1, NPR1, NUCLEOLIN, NUDC, NUDT10, NUTM1, OTX2, PAICS, PAK1IP1, PARN, PDF, PELP1, PES1, PFAS, PGK1, PHB1, PHF14, PIF1, PIK3R3, PINX1, PMAIP1, POLE3, POLR1B, POLR1G, POLR3K, PPAT, PPRC1, PRIMA1, PROK2, PRPS1, PSD3, PTMA, RAB17, RANBP1, RBBP4, RBM12, RBM15, RCBTB2, RDH8, RIOK2, RRM2, RRP12, RRS1, RSL1D1, RUVBL1, SCAF8, SCLY, SDAD1, SDCBP2, SEPHS1, SERBP1, SET, SFRP2, SINHCAF, SLC1A5, SLC38A5, SLCO5A1, SLIRP, SMARCC1, SNRNP25, SNRPD3, SNU13, SOX2, SP5, SPRY1, SRM, SRSF6, SRSF7, SSBP1, ST6GAL1, STC2, SUGT1, SUPT16H, SURF2, SURF6, SWSAP1, SYNCRIP, SYT4, TARS1, TEAD2, TEAD4, TFE3, THBS2, TMEM132D, TNFRSF8, TNPO3, TOMM40, TP53, TRA2B, TRIM39, TRIM65, TRMT112, TSPAN33, TSR1, TUBB2B, TWNK, TXNDC17, UBE2S, UBLCP1, UNG, UROD, USP2, UTP14A, UTP20, UTP23, WDR3, WDR33, WDR35, WDR74, WDR75, XPO1, YJU2, YWHAG, ZBTB44, ZFP69B, ZKSCAN5, ZNF18, ZNF180, ZNF239, ZNF3, ZNF510, ZNF551, ZNF691, ZWILCH

Column: pone.0026057.s007.xls-Human_ES_Negative_MycTarget-Gene
Caption: **Table S3**  Myc target gene lists. (XLS)  Click here for additional data file
Genes (100): ABCB10, ABHD12, ACAA1, ACADVL, ACBD5, ACYP1, AKT3, ANKMY2, ANKS1A, ANXA2, ARID4A, ARRDC3, B3GALT4, BACH1, BMP4, BMPR2, C2CD2L, CAPS, CCDC186, CCDC191, CD55, CGA, CITED2, CLDN10, CLK1, CLK4, CPVL, CTTN, CYFIP1, DLX5, DVL2, E2F8, EDEM3, EPB41L4B, EPS15, ESYT2, FBXO8, FOSL2, GALNT6, GDAP2, GNG12, GOLGA4, GRHL2, GSE1, HEBP1, HIVEP1, IGSF3, IRF2BP2, IVNS1ABP, JAG1, KAZALD1, KRT35, LMNA, LRRC3B, MANBA, MLLT10, MPC1, MXD1, NABP1, NCOA7, NMNAT2, NUS1, PGM2, PLEKHF2, POLH, PPFIBP1, PPP1R13L, PRDM10, RFX3, RGS16, RHOC, RPRD1B, S100A11, SAMD8, SAP30L, SCARB1, SCYL2, SDC1, SH3BP4, SLC11A2, SLC19A2, SLC1A3, SLC38A1, SLC49A4, TCIRG1, TGFB1, TLE4, TMEM68, TMEM9B, TMF1, TSPAN14, VPS13B, VPS37A, WNT5A, WNT5B, XYLT1, ZFP36L1, ZNF552, ZNF655, ZNF665

Column: pone.0026057.s007.xls-80_Human_B_ES_Common_MycTarget-Gene
Caption: **Table S3**  Myc target gene lists. (XLS)  Click here for additional data file
Genes (78): ABCE1, ADAT2, ANAPC1, APEX1, BYSL, CCDC47, CCT3, CENPV, CISD1, CYP27B1, DBN1, DCAF13, DDX21, DHX15, DHX9, DKC1, DTL, FAM216A, FBL, G3BP1, GAR1, GART, GNL3, GPATCH4, H2AC13, HNRNPD, HNRNPDL, HSP90AB1, ILF3, JADE1, LARS1, METTL1, METTL13, METTL8, NDUFAF2, NOL11, NOL6, NOL8, NOLC1, NOP16, NOP58, NPM1, NUCLEOLIN, PAICS, PELP1, PES1, PFAS, PINX1, POLE3, POLR1B, POLR3K, PPAT, PPRC1, RIOK2, RUVBL1, SCLY, SDAD1, SERBP1, SET, SINHCAF, SLC38A5, SLIRP, SMARCC1, SNU13, SRM, SUPT16H, SURF6, TEAD4, TRA2B, TSR1, TWNK, UBE2S, WDR3, WDR35, WDR74, WDR75, YWHAG, ZWILCH

Column: pone.0026057.s007.xls-73_Human_B_ES_ENCODE_CommonTG-Gene
Caption: **Table S3**  Myc target gene lists. (XLS)  Click here for additional data file
Genes (72): ABCE1, ADAT2, ANAPC1, APEX1, CCDC47, CCT3, CISD1, CYP27B1, DCAF13, DDX21, DHX9, DKC1, DTL, FAM216A, FBL, G3BP1, GAR1, GART, GNL3, GPATCH4, HNRNPD, HNRNPDL, HSP90AB1, ILF3, JADE1, LARS1, METTL1, METTL8, NDUFAF2, NOL11, NOL6, NOL8, NOLC1, NOP16, NOP58, NPM1, NUCLEOLIN, PAICS, PELP1, PES1, PFAS, PINX1, POLE3, POLR1B, POLR3K, PPAT, PPRC1, RIOK2, RUVBL1, SCLY, SDAD1, SERBP1, SET, SINHCAF, SLC38A5, SLIRP, SMARCC1, SNU13, SRM, SUPT16H, SURF6, TEAD4, TRA2B, TSR1, TWNK, UBE2S, WDR3, WDR35, WDR74, WDR75, YWHAG, ZWILCH

Column: pone.0026057.s007.xls-51_Human-Mouse_CoreMycTarget-Gene
Caption: **Table S3**  Myc target gene lists. (XLS)  Click here for additional data file
Genes (50): ABCE1, ANAPC1, APEX1, CCDC47, CCT3, CISD1, CYP27B1, DCAF13, DDX21, DHX9, DKC1, DTL, FAM216A, FBL, G3BP1, GAR1, GART, GNL3, GPATCH4, HNRNPDL, HSP90AB1, ILF3, METTL1, NOL11, NOL6, NOLC1, NOP16, NOP58, PAICS, PELP1, PES1, PINX1, POLE3, POLR1B, RIOK2, SDAD1, SERBP1, SLIRP, SMARCC1, SRM, SUPT16H, SURF6, TRA2B, TSR1, TWNK, WDR3, WDR74, WDR75, YWHAG, ZWILCH

Column: pone.0026057.s007.xls-Human_Bcell-specific_PositiveTG-Gene
Caption: **Table S3**  Myc target gene lists. (XLS)  Click here for additional data file
Genes (20): ACO2, ANP32B, BLMH, CLN6, COPRS, CTDSPL, DDB1, DNAJA3, ERO1A, GALNT2, IKZF5, LEF1, MRRF, PFKM, POLR1E, PTCD2, RLIG1, SSR3, VDAC2, ZNRD2

Column: pone.0026057.s007.xls-Human_Bcell-specific_NegativeTG-Gene
Caption: **Table S3**  Myc target gene lists. (XLS)  Click here for additional data file
Genes (28): BHLHE41, BLK, CAMK1D, CD1C, CD72, CD79A, CNN2, FGR, FLOT2, FMO4, GORASP1, IFIT3, ILK, ITGA4, JAK2, KDM3A, NCF4, PLEK, RGS14, RHOH, SP140, ST6GAL1, STAT1, TLR10, TMEM37, TRAF1, VCL, ZHX2

Column: pone.0026057.s007.xls-Human_ES-specific_PositiveTG-Gene
Caption: **Table S3**  Myc target gene lists. (XLS)  Click here for additional data file
Genes (29): ARHGAP9, CALN1, CCL26, CR1, CRIPTO, DPYSL3, EDNRA, FXYD6, HEY2, JPH1, LIN28A, LRAT, LRFN5, LRRC2, NOS1AP, OTX2, PRIMA1, PSD3, RCBTB2, SCAF8, SDCBP2, SFRP2, SLCO5A1, SOX2, SP5, SPRY1, SYT4, TFE3, THBS2

Column: pone.0026057.s007.xls-Human_ES-specific_NegativeTG-Gene
Caption: **Table S3**  Myc target gene lists. (XLS)  Click here for additional data file
Genes (21): ABCB10, ABHD12, BMP4, CGA, CLDN10, CPVL, CYFIP1, E2F8, EDEM3, GNG12, HEBP1, JAG1, KRT35, MPC1, NUS1, SH3BP4, SLC11A2, SLC1A3, TLE4, VPS37A, ZNF552
